Paper: PMC12021136
Source: Rummagene, which extracts columns of genes from supplementary tables. Genes are given as human symbols even where the study used another organism, and not in the table's order.

Column: pone.0320242.s001.xlsx-Sheet1-Table_S1_451_DEGs_of_IPF_compared_to_normal_group
Genes (449): ABCA13, ABCA3, ACADL, ACAN, ADAMTS16, ADAMTS8, ADM, ADRB1, ADRB2, AGBL1, AGBL2, AGER, AGTR2, AKAP14, AKR1B10, ALDH3A1, ANGPTL7, ANKRD1, ANKRD29, ANKRD45, ANLN, ANXA3, APOH, AQP5, ARC, ARMC3, ASPG, ASPN, ATP12A, B3GNT3, BAAT, BDKRB2, BDNF, BEX1, BMP2, BTNL3, BTNL8, BTNL9, C1orf87, C4BPA, C6, C7orf57, C8B, CA2, CA4, CABYR, CACNA2D2, CAPS, CAPSL, CAVIN2, CCDC146, CCDC17, CCDC74B, CCDC78, CCDC80, CCDC85A, CCK, CCL18, CCL19, CCNA1, CCNO, CD24, CD274, CDH13, CDH2, CDH3, CEMIP2, CEP55, CFAP251, CFAP263, CFAP276, CFAP299, CFAP300, CFAP95, CFAP96, CFH, CHI3L2, CHIA, CHRDL2, CHRM3, CHST6, CHST9, CILP, CIMIP1, CKMT1A, CLCA2, CLDN18, CLDN8, CLEC4D, CLEC4E, CLIC3, CLIC5, CLIC6, CLXN, CMTM2, CNTN3, CNTN6, COL10A1, COL14A1, COL15A1, COL17A1, COL1A1, COL1A2, COL3A1, COL4A3, COL5A1, COL5A2, COL6A3, COL7A1, COMP, CP, CPB2, CPNE4, CPXM1, CRLF1, CRTAC1, CSF3, CSF3R, CTHRC1, CTNND2, CTSE, CTSK, CXCL12, CXCL13, CXCL14, CXCL2, CXCL3, CXCL6, CYP24A1, CYP2F1, CYP3A4, DAPK2, DCLK1, DENND3, DIO2, DLEC1, DLGAP5, DNAH9, DNAI2, DNAI3, DNAI7, DNAJC12, DNER, DPEP1, DPP6, DSC3, DSG3, DYDC2, DYNLRB2, DYNLT5, E2F8, EDNRB, EFHB, EFHC2, EFR3B, EPB41L5, EPHA3, ERRFI1, EYA1, EYA2, F11, F2RL2, FAM107A, FAM167A, FAM81B, FANK1, FAT2, FBLN2, FBXO15, FCGBP, FCN3, FCRL5, FGFBP2, FHDC1, FHL2, FHOD3, FIBIN, FMO5, FNDC1, FOSB, FPR2, FUT1, FZD5, GABBR2, GADD45B, GCNT3, GGTLC1, GJB2, GKN2, GOLM1, GPIHBP1, GPM6A, GPR158, GPR87, GPX8, GREM1, GRIA1, GSDME, GSTA1, GSTA3, HECW2, HES2, HHIP, HMGCS1, HMGCS2, HOATZ, HPGD, HS3ST3A1, HS6ST2, HSD17B6, HSPA4L, HTR2A, HTR3C, HYAL1, IGDCC4, IGF1, IGFBP2, IGFBP4, IGFL2, IL13, IL13RA2, IL18R1, IL18RAP, IL1R2, IL33R, IL6, ISM1, JPH1, KCNN4, KHDRBS2, KIF20A, KIF26B, KL, KLF4, KLHL13, KLK12, KLRG2, KRT13, KRT14, KRT15, KRT17, KRT5, KRT6A, KRT6B, KRT6C, KRT72, LAMP3, LCN2, LDLR, LGALS7B, LGI2, LGSN, LIFR, LMO7, LRRC17, LRRC32, LRRC36, LRRC46, LRRN1, LRRN4, LTF, MAFF, MATN3, MB, MDH1B, MDK, MEOX1, MFAP2, MGAM, MME, MMP1, MMP10, MMP11, MMP13, MMP3, MMP7, MNS1, MORN5, MS4A15, MSMB, MT1M, MUC16, MUCL1, MXRA5, NAMPT, NDRG4, NECAB1, NEK10, NFKBIZ, NGFR, NME5, ODAD3, ODAM, OGDHL, OLFML2A, ORM1, OSR2, OTULINL, P4HA3, PCDH7, PCP4, PCSK1, PEBP4, PGC, PIERCE1, PIGA, PIP, PLA2G1B, PLA2G2A, PLA2G7, PLLP, PLTP, PODNL1, POSTN, POU2AF1, PROK2, PROM1, PRR15, PRRX1, PRSS2, PRTG, PRX, PSAT1, PSCA, PSD3, PTGFRN, PTGS2, PTPRB, PTPRT, PTPRZ1, PTX3, RARRES1, RBP2, REEP2, RGS16, RGS22, RHOV, RND1, RPS4Y1, RRM2, RS1, RSPH1, RTKN2, RXFP1, S100A12, S100A2, S1PR1, SAA2, SACK1D, SCEL, SCG2, SCG5, SCGB1A1, SCGB2A1, SCN1A, SCRG1, SDR16C5, SEMA3E, SERPINB3, SERPINB4, SERPINB5, SERPIND1, SERPINF1, SERPINI2, SFRP2, SFRP4, SFTPD, SGCG, SH3GL2, SIX1, SIX4, SLC14A1, SLC19A2, SLC1A1, SLC26A9, SLC27A2, SLC2A14, SLC2A3, SLC39A8, SLC44A4, SLC4A11, SLC5A9, SLC6A14, SLC6A4, SLCO1A2, SLCO4A1, SLCO4C1, SLFN13, SLITRK6, SLN, SNAP25, SOCS2, SOSTDC1, SOX2, SOX7, SPAG17, SPAG6, SPATA17, SPATA18, SPATS1, SPMIP6, SPP1, SPRR1B, ST6GALNAC1, ST6GALNAC3, STC1, STEAP1, STEAP3, STOML3, STX11, STXBP6, SULF1, SYT8, TDO2, TEKT1, TEKT2, TENT5B, THBS2, THY1, TMED7, TMEM100, TMEM190, TMEM45A, TMEM88, TMPRSS4, TNFRSF17, TNNC1, TNS4, TOP2A, TOP6BL, TPPP3, TRIM29, TRPV4, TSHZ2, TSPAN1, TSPAN11, TTC29, TUBB2B, UBD, UGT1A6, VIPR1, VSTM2L, VTCN1, WWC2, ZBBX, ZBED2, ZMAT3, ZMYND10, ZNF385B

Column: pone.0320242.s002.xlsx-Sheet1-Table_S2_Genes_in_the_black_module_of_WGCNA
Genes (162): ABCC3, ABCG4, ACAN, ADAM12, ADAM23, ADAMTS14, ADAMTS16, ADRA2A, ANO4, ARHGEF4, ASPN, ATOH8, BEND6, BHLHE22, BMAL2, BOC, CCDC80, CCK, CCL13, CCL21, CD248, CDH11, CDH2, CFH, CGREF1, CKM, CLEC4G, COL10A1, COL11A1, COL14A1, COL15A1, COL1A1, COL1A2, COL24A1, COL3A1, COL5A1, COL5A2, COL6A3, COLEC11, COMP, CPXM1, CRACD, CTHRC1, CXCL12, CYP1B1, DCLK1, DIO2, DIRAS1, DOK5, DOK7, DPYS, ENC1, EPHA3, F13A1, F2RL2, FAP, FBLN2, FBN1, FJX1, FMO1, FNDC1, FNDC4, FRMD5, FRMD6, FSTL1, GAP43, GDF15, GEM, GLI1, GLIS1, GPX8, GRAMD2A, GREM1, HMCN1, HS3ST3A1, HS3ST5, HTR2A, IGDCC4, IGF1, IL13RA2, ISM1, ITGA11, KCNS2, KIF26B, LAMA2, LBP, LGI2, LILRB5, LOXL1, LOXL2, LRP4, LRRC15, LRRC17, LRRC36, LRRC4C, LTBP1, LUM, LUZP2, MCHR1, MMP2, MOXD1, MXRA5, NAP1L3, NKAIN4, OAF, OGN, OSR2, P2RY6, P4HA3, PAPPA, PARD6B, PCBP3, PCDH7, PDE1A, PDGFD, PDGFRL, PGF, PI15, PLTP, PODN, PODNL1, POSTN, PPFIA2, PPP4R4, PRRX1, PRRX2, PRSS2, PTGES, PTGIS, PYCR1, RGS5, ROR2, SAMD11, SCG2, SCG5, SEMA3E, SFRP2, SFRP4, SH3GL3, SLC16A14, SMOC2, SNAI2, SNAP25, SPON1, STEAP1, STEAP2, SULF1, TCEAL2, TDO2, THBS2, THY1, TMEM176A, TMEM59L, TSHZ2, TUBB2B, TWIST1, UCHL1, VCAN, WT1, XPNPEP2, ZNF469, ZNF521
